Source: Rummagene, which extracts columns of genes from supplementary tables. Genes are given as human symbols even where the study used another organism, and not in the table's order.

Genes (7): CCT7 FOXE3 GPR6 LEFTY2 NOC3L PPIE ZIC4
Column: pnas.2322203121.sd15.xlsx-Sheet1-Unnamed_793

Genes (7): GPC3 GRK5 LEP PIR QRFPR RNF25 TLN1
Column: pnas.2322203121.sd15.xlsx-Sheet1-Unnamed_794

Genes (7): DCLRE1C EPS8 GRIN2D GRM3 LIF TMEM164 UQCRQ
Column: pnas.2322203121.sd15.xlsx-Sheet1-Unnamed_795

Genes (7): ANKRD20A1 GSTA4 HTR6 LTA PSAP TRIM27 TTC31
Column: pnas.2322203121.sd15.xlsx-Sheet1-Unnamed_796

Genes (7): CINP H1-0 ICAM4 LTB NBPF3 NUCKS1 PPP1R2
Column: pnas.2322203121.sd15.xlsx-Sheet1-Unnamed_797

Genes (6): ADAT2 ERGIC2 H2AX IHH MDK ZMYND15
Column: pnas.2322203121.sd15.xlsx-Sheet1-Unnamed_798

Genes (6): EIF3I HIC1 IMPDH1 LRRC8C MEGF10 VDAC2
Column: pnas.2322203121.sd15.xlsx-Sheet1-Unnamed_799

Genes (7): CHCHD7 KCNA5 MEGF11 MRPL33 NOL6 PRAC1 UBE2K
Column: pnas.2322203121.sd15.xlsx-Sheet1-Unnamed_800

Genes (7): HLA-A KCNJ3 MEGF6 MRPL20 NUF2 PHYHIPL TMEM135
Column: pnas.2322203121.sd15.xlsx-Sheet1-Unnamed_801

Genes (7): HDGF HLA-B MEGF11 MEGF8 RSRC2 RXYLT1 TACSTD2
Column: pnas.2322203121.sd15.xlsx-Sheet1-Unnamed_802

Genes (6): BRI3 HLA-C MAP6 MEGF9 NKX6-2 PLEKHA3
Column: pnas.2322203121.sd15.xlsx-Sheet1-Unnamed_803

Genes (7): DAP3 HLA-G HOPX MECOM MST1 RASL11B RPS26
Column: pnas.2322203121.sd15.xlsx-Sheet1-Unnamed_804

Genes (7): ACSS1 HOXA1 MSTN NBL1 PTGES TMEM108 VDAC3
Column: pnas.2322203121.sd15.xlsx-Sheet1-Unnamed_805

Genes (7): COL25A1 GASK1B GPS2 HOXA2 NEFH NGF SCNM1
Column: pnas.2322203121.sd15.xlsx-Sheet1-Unnamed_806

Genes (7): DDA1 HOXA3 NFIA NODAL NT5C1A PSMA3 SLX1B
Column: pnas.2322203121.sd15.xlsx-Sheet1-Unnamed_807

Genes (6): AMOTL2 HOXA4 KIRREL3 NASP NFIC NRG2
Column: pnas.2322203121.sd15.xlsx-Sheet1-Unnamed_808

Genes (7): ARPC5L FER HOXA6 KCTD15 NGF NRG3 NTNG2
Column: pnas.2322203121.sd15.xlsx-Sheet1-Unnamed_809

Genes (7): HOXA7 IMMP1L NGFR NRG4 POLR2B SECISBP2 SLITRK2
Column: pnas.2322203121.sd15.xlsx-Sheet1-Unnamed_810

Genes (7): HES7 HOXA9 MTDH NPAS2 NRTN RPL8 TMEM109
Column: pnas.2322203121.sd15.xlsx-Sheet1-Unnamed_811

Genes (7): CHCHD3 DSCC1 HOXA10 INSM2 NPY5R NTF3 PSMB3
Column: pnas.2322203121.sd15.xlsx-Sheet1-Unnamed_812

Genes (6): HOXA13 MGARP NTF4 OVOL1 RRP1 WDR77
Column: pnas.2322203121.sd15.xlsx-Sheet1-Unnamed_813

Genes (6): CCT4 CETN3 GPAT3 HSPA1A OSM PAX5
Column: pnas.2322203121.sd15.xlsx-Sheet1-Unnamed_814

Genes (7): HSPA1B PDGFA PHF23 POMC SNX3 TBCA ZNF503
Column: pnas.2322203121.sd15.xlsx-Sheet1-Unnamed_815

Genes (7): ATOH8 CIB1 GNPTAB HNRNPC HSPA1L PDGFB PRKCH
Column: pnas.2322203121.sd15.xlsx-Sheet1-Unnamed_816

Genes (7): CORO6 FAM111A HTR1B MRPL57 PDGFC RBBP7 TMEM43
Column: pnas.2322203121.sd15.xlsx-Sheet1-Unnamed_817

Genes (7): AJUBA CDC42EP3 HTR1E LRFN3 NDUFAF8 PDGFD RXRG
Column: pnas.2322203121.sd15.xlsx-Sheet1-Unnamed_818

Genes (7): ATF4 CARS2 IGFBP3 IGSF21 PF4 POLE3 SECTM1
Column: pnas.2322203121.sd15.xlsx-Sheet1-Unnamed_819

Genes (6): IGFBP7 MAPK6 PGF SLC6A2 SOD2 TOX2
Column: pnas.2322203121.sd15.xlsx-Sheet1-Unnamed_820

Genes (6): INHBB PAFAH1B2 PIK3IP1 SLC6A11 TCEAL3 TPI1
Column: pnas.2322203121.sd15.xlsx-Sheet1-Unnamed_821

Genes (7): APRT COL27A1 GNG5 HMBOX1 INPP4A PRL SOX9
Column: pnas.2322203121.sd15.xlsx-Sheet1-Unnamed_822

Genes (5): ACYP2 KCNQ1 PSMD8 PSPN SPTB
Column: pnas.2322203121.sd15.xlsx-Sheet1-Unnamed_823

Genes (6): CCNE1 LMO1 NKD1 PTN SLIRP TACR1
Column: pnas.2322203121.sd15.xlsx-Sheet1-Unnamed_824

Genes (7): COPS9 HSPBAP1 MAP3K3 PCK2 RPTN TNFRSF1B TSLP
Column: pnas.2322203121.sd15.xlsx-Sheet1-Unnamed_825

Genes (7): GALK2 GLRX2 MAP3K5 PARP8 S100A1 ST8SIA4 WNT3A
Column: pnas.2322203121.sd15.xlsx-Sheet1-Unnamed_826

Genes (7): CCT7 IGFLR1 MEOX2 NAV2 PDE8B S100A10 SIN3B
Column: pnas.2322203121.sd15.xlsx-Sheet1-Unnamed_827

Genes (5): ARHGEF7 COX7A2 FKBP1A MICB TBL1XR1
Column: pnas.2322203121.sd15.xlsx-Sheet1-Unnamed_828

Genes (7): ACER3 CCNA1 LHX4 MSX2 PALB2 S100A13 SAP18
Column: pnas.2322203121.sd15.xlsx-Sheet1-Unnamed_829

Genes (7): DUOXA1 EXOC3L4 ISOC2 MYB RUVBL2 S100A14 TCEAL1
Column: pnas.2322203121.sd15.xlsx-Sheet1-Unnamed_830

Genes (6): CRIPT ESAM HNRNPM PSMB4 RAB33A S100A16
Column: pnas.2322203121.sd15.xlsx-Sheet1-Unnamed_831

Genes (7): FBXO31 GABBR2 NPPC PTTG1 RPLP0 S100A3 SCARF2
Column: pnas.2322203121.sd15.xlsx-Sheet1-Unnamed_832

Genes (7): ALG9 ATXN7L3B HS3ST4 NPTX2 RPL23A S100A4 SLFN11
Column: pnas.2322203121.sd15.xlsx-Sheet1-Unnamed_833

Genes (7): ARPC1A GSTCD HS3ST2 P2RX5 S100A5 SNRPF SYT12
Column: pnas.2322203121.sd15.xlsx-Sheet1-Unnamed_834

Genes (7): CCL2 HCN4 LARP7 MOB3B PDE8A S100A6 TMEM88
Column: pnas.2322203121.sd15.xlsx-Sheet1-Unnamed_835

Genes (6): APRT CLMP NDRG1 POLR2I RCSD1 S100A8
Column: pnas.2322203121.sd15.xlsx-Sheet1-Unnamed_836

Genes (7): METTL8 NDUFA12 OTOP2 POU3F2 S100A9 SPON2 UQCC2
Column: pnas.2322203121.sd15.xlsx-Sheet1-Unnamed_837

Genes (7): COX7C DCAKD DNER PPP1R10 RPS2 S100B SEMA4F
Column: pnas.2322203121.sd15.xlsx-Sheet1-Unnamed_838

Genes (6): CGB7 NAA38 PRKCB RAB40B S100G SRP14
Column: pnas.2322203121.sd15.xlsx-Sheet1-Unnamed_839

Genes (7): CCN2 CGB8 NANOG POLR1D RAPGEF4 RELN S100Z
Column: pnas.2322203121.sd15.xlsx-Sheet1-Unnamed_840

Genes (7): CNTNAP3 CXCL12 FRMPD1 LAMP1 OAZ2 SCUBE1 SYTL4
Column: pnas.2322203121.sd15.xlsx-Sheet1-Unnamed_841

Genes (6): DHDDS MED10 NUCLEOLIN PHLDB1 SCUBE2 SFRP4
Column: pnas.2322203121.sd15.xlsx-Sheet1-Unnamed_842

Genes (7): DPH3 JADE1 PPP1R13B SCUBE3 SIM1 TMEM54 VCP
Column: pnas.2322203121.sd15.xlsx-Sheet1-Unnamed_843

Genes (6): COMMD3 COPS4 GRHL2 SFRP1 SLC22A3 YWHAE
Column: pnas.2322203121.sd15.xlsx-Sheet1-Unnamed_844

Genes (6): DNAJB14 MAPK8IP2 SFRP2 SLC25A39 SOD3 TRIM9
Column: pnas.2322203121.sd15.xlsx-Sheet1-Unnamed_845

Genes (7): ADGRA2 CSMD3 NDUFA5 PSME3IP1 RANBP1 SFRP4 SOX5
Column: pnas.2322203121.sd15.xlsx-Sheet1-Unnamed_846

Genes (7): ORC2 RNF10 SFRP5 SLC40A1 SLITRK1 TBXT UXS1
Column: pnas.2322203121.sd15.xlsx-Sheet1-Unnamed_847

Genes (6): LEF1 PFDN1 POLA2 SHH SORCS1 TAC1
Column: pnas.2322203121.sd15.xlsx-Sheet1-Unnamed_848

Genes (6): ME2 MUS81 NIN OSR2 TAP1 TCHHL1
Column: pnas.2322203121.sd15.xlsx-Sheet1-Unnamed_849

Genes (6): CRIPTO LRRC3B MIF NOP10 RAB9B TCF15
Column: pnas.2322203121.sd15.xlsx-Sheet1-Unnamed_850

Genes (7): DCAF11 LDHA RBP7 SLC6A20 SNRPD2 TCF21 TGFA
Column: pnas.2322203121.sd15.xlsx-Sheet1-Unnamed_851

Genes (7): CYB5B LYPD1 NLE1 PRKAR1A SLC30A10 TFAP2B TGFB1
Column: pnas.2322203121.sd15.xlsx-Sheet1-Unnamed_852

Genes (7): DPYSL5 GRIN3A NDUFC1 RPL41 TGFA TGFB2 VOPP1
Column: pnas.2322203121.sd15.xlsx-Sheet1-Unnamed_853

Genes (6): ALOXE3 HELLS OLIG1 SNX3 TGFB2 TGFB3
Column: pnas.2322203121.sd15.xlsx-Sheet1-Unnamed_854

Genes (7): NIBAN1 NR2E1 POLR2I PRKCA THPO TXNDC5 XYLT1
Column: pnas.2322203121.sd15.xlsx-Sheet1-Unnamed_855

Genes (7): ABCG4 CCT8 COPS5 DACH2 TNF TTPA URM1
Column: pnas.2322203121.sd15.xlsx-Sheet1-Unnamed_856

Genes (7): ASCL4 EIF5A IRX1 MAP1LC3B SMIM14 TNFSF10 TWIST1
Column: pnas.2322203121.sd15.xlsx-Sheet1-Unnamed_857

Genes (6): GDE1 KLHDC1 MED25 SCO2 TNFSF11 VGF
Column: pnas.2322203121.sd15.xlsx-Sheet1-Unnamed_858

Genes (6): ATAD2 KCNIP4 NOXO1 PLA2G7 RFC2 TNFSF13
Column: pnas.2322203121.sd15.xlsx-Sheet1-Unnamed_860

Genes (7): CXCL1 FKBP4 SF3A2 TCF7L1 TMEM163 TNFSF13B USH1G
Column: pnas.2322203121.sd15.xlsx-Sheet1-Unnamed_861

Genes (7): AMN ARID1A CCT5 MRTO4 SF3B5 TMEM132E TNFSF14
Column: pnas.2322203121.sd15.xlsx-Sheet1-Unnamed_862

Genes (7): ABHD11 ARF1 B4GALNT2 H4C9 NDUFA2 PHYHIPL TNFSF15
Column: pnas.2322203121.sd15.xlsx-Sheet1-Unnamed_863

Genes (6): BCAS2 CDC7 EIF2A RCSD1 TALDO1 TNFSF18
Column: pnas.2322203121.sd15.xlsx-Sheet1-Unnamed_864

Genes (7): ATP6V1D DNER FZD1 PEBP1 PODN TNFSF4 USP44
Column: pnas.2322203121.sd15.xlsx-Sheet1-Unnamed_865

Genes (6): FZD8 SPON2 TMEM54 TNFSF8 TOMM40L TRIM28
Column: pnas.2322203121.sd15.xlsx-Sheet1-Unnamed_866

Genes (7): ARID5B BANF1 BHLHE23 H2AC13 MCRIP1 OSR2 TPO
Column: pnas.2322203121.sd15.xlsx-Sheet1-Unnamed_867

Genes (7): ASCC2 ATP6V1G1 ELAC2 FBLN7 H2AC15 RBP7 VEGFA
Column: pnas.2322203121.sd15.xlsx-Sheet1-Unnamed_868

Genes (7): CIAO2A H2AC16 HSP90B1 NDUFV2 NIBAN1 SGPP2 VEGFB
Column: pnas.2322203121.sd15.xlsx-Sheet1-Unnamed_869

Genes (7): ASCL4 CCDC34 H2AC17 LAPTM4A OSR1 TRAF7 VEGFC
Column: pnas.2322203121.sd15.xlsx-Sheet1-Unnamed_870

Genes (7): DCUN1D5 H2AC18 NDUFA12 NOXO1 SNRPD2 SPATA18 VWC2
Column: pnas.2322203121.sd15.xlsx-Sheet1-Unnamed_871

Genes (7): ALKBH7 ARL9 CCL7 EGFLAM H2BC13 VWC2L ZFAND6
Column: pnas.2322203121.sd15.xlsx-Sheet1-Unnamed_872

Genes (7): CHCHD5 H2BC17 NDUFS5 OTOP1 SYT6 TAGLN2 WFIKKN1
Column: pnas.2322203121.sd15.xlsx-Sheet1-Unnamed_873

Genes (7): EGFLAM H3C1 NAA38 NOMO1 SLC60A1 SPCS2 WFIKKN2
Column: pnas.2322203121.sd15.xlsx-Sheet1-Unnamed_874

Genes (6): CDC20B H3C4 KLF14 MED28 NPM1 WIF1
Column: pnas.2322203121.sd15.xlsx-Sheet1-Unnamed_875

Genes (7): H3C3 LETM2 LGI3 SLC25A4 SPIRE2 SUGT1 WNT1
Column: pnas.2322203121.sd15.xlsx-Sheet1-Unnamed_876

Genes (5): AMER2 DCTN5 H3C6 VASP WNT10A
Column: pnas.2322203121.sd15.xlsx-Sheet1-Unnamed_877

Genes (7): ANLN EIF3G GTPBP3 H3C11 SLITRK4 UNC5B WNT10B
Column: pnas.2322203121.sd15.xlsx-Sheet1-Unnamed_878

Genes (7): EBF3 H3C8 MPV17L2 NDUFB5 PTCHD1 TUBA1B WNT11
Column: pnas.2322203121.sd15.xlsx-Sheet1-Unnamed_879

Genes (6): ANXA3 CHODL EPHA10 H3C12 SLC25A3 WNT16
Column: pnas.2322203121.sd15.xlsx-Sheet1-Unnamed_880

Genes (7): BAG1 EIF4E3 H3C10 KPNA2 SFT2D3 TCEAL2 WNT2
Column: pnas.2322203121.sd15.xlsx-Sheet1-Unnamed_881

Genes (7): ADO CLEC4G GATA5 H3C2 UBE2L3 WNT2B XPOT
Column: pnas.2322203121.sd15.xlsx-Sheet1-Unnamed_882

Genes (6): CDK4 H4C1 NDUFA6 SLC32A1 WNT3 ZSCAN10
Column: pnas.2322203121.sd15.xlsx-Sheet1-Unnamed_883

Genes (6): ACTA2 CBLN4 H4C4 LINGO1 NDUFA7 WNT3A
Column: pnas.2322203121.sd15.xlsx-Sheet1-Unnamed_884

Genes (6): ARL5C H4C6 PSMB2 SLC49A4 SMC4 WNT4
Column: pnas.2322203121.sd15.xlsx-Sheet1-Unnamed_885

Genes (7): ASIC1 ATG4C H4C12 LAYN SCMH1 SOD1 WNT5A
Column: pnas.2322203121.sd15.xlsx-Sheet1-Unnamed_886

Genes (7): AMELX EWSR1 H4C11 PRICKLE1 PRPF38A PSMA6 WNT5B
Column: pnas.2322203121.sd15.xlsx-Sheet1-Unnamed_887

Genes (7): AJUBA AMPH GHITM GSC H4C3 SLIRP WNT6
Column: pnas.2322203121.sd15.xlsx-Sheet1-Unnamed_888

Genes (7): APBA1 ATP1B3 H4C8 ISM2 RPS28 TMEM60 WNT7A
Column: pnas.2322203121.sd15.xlsx-Sheet1-Unnamed_889

Genes (7): ATP1A3 H4C2 HNRNPF LRFN5 NSDHL SMIM3 WNT7B
Column: pnas.2322203121.sd15.xlsx-Sheet1-Unnamed_890

Genes (6): AVPR1B DYNLL1 H4C5 RPL27 WNT8A ZCCHC3
Column: pnas.2322203121.sd15.xlsx-Sheet1-Unnamed_891

Genes (7): ATP5F1B BLVRB CCT3 FAM81A H4C13 WNT8B ZCRB1
Column: pnas.2322203121.sd15.xlsx-Sheet1-Unnamed_892

Genes (6): CA7 CALR CMTM2 H4C14 RSPRY1 WNT9A
Column: pnas.2322203121.sd15.xlsx-Sheet1-Unnamed_893

Genes (7): BSG CACNB3 CUL4A DPH6 EDF1 MGAT5B WNT9B
Column: pnas.2322203121.sd15.xlsx-Sheet1-Unnamed_894

Genes (7): ALDOA CCBE1 ENTPD2 MTCH2 STC2 XCL1 ZNF551
Column: pnas.2322203121.sd15.xlsx-Sheet1-Unnamed_895

Genes (7): CEP95 ENTPD3 KIF20A SIX5 TNFRSF25 TXNDC9 ZFP91
Column: pnas.2322203121.sd15.xlsx-Sheet1-Unnamed_896

Genes (5): CD47 DPY30 MVP PIP4P1 SYT6
Column: pnas.2322203121.sd15.xlsx-Sheet1-Unnamed_897

Genes (6): DLK1 LRBA PTGES3 RPL18 SLC35F3 TCEAL8
Column: pnas.2322203121.sd15.xlsx-Sheet1-Unnamed_898

Genes (5): B4GALT6 CYP2A6 LRATD1 PGAP3 PSMA1
Column: pnas.2322203121.sd15.xlsx-Sheet1-Unnamed_906

Genes (5): ARMC6 CYP2A7 GDF7 HAND1 RPS19
Column: pnas.2322203121.sd15.xlsx-Sheet1-Unnamed_907

Genes (5): ATP5IF1 CYP2A13 KLK4 PSMB1 TAFA4
Column: pnas.2322203121.sd15.xlsx-Sheet1-Unnamed_908

Genes (5): AMOT DLGAP5 DTNB SAT2 SNRPB
Column: pnas.2322203121.sd15.xlsx-Sheet1-Unnamed_911

Genes (5): ATP5MC3 CFAP36 EPHA3 RASEF SCRN1
Column: pnas.2322203121.sd15.xlsx-Sheet1-Unnamed_913

Genes (5): ESR1 GINS1 MTFR2 RPS8 TCEAL6
Column: pnas.2322203121.sd15.xlsx-Sheet1-Unnamed_914

Genes (5): DTX2 FGF8 MAGI2 NKX2-3 RPS11
Column: pnas.2322203121.sd15.xlsx-Sheet1-Unnamed_915

Genes (5): CLEC14A FGF11 PPIA SNAP91 STK11IP
Column: pnas.2322203121.sd15.xlsx-Sheet1-Unnamed_916

Genes (5): BCL2L10 CDC50B FUCA1 H2AZ1 OSBPL1A
Column: pnas.2322203121.sd15.xlsx-Sheet1-Unnamed_917

Genes (5): EML5 GAST RPS7 TMEM123 YAF2
Column: pnas.2322203121.sd15.xlsx-Sheet1-Unnamed_918

Genes (5): GABRG3 NAGS PFN1 PLXNC1 TLCD1
Column: pnas.2322203121.sd15.xlsx-Sheet1-Unnamed_919

Genes (5): FBXO39 GNAO1 LYPD1 MPHOSPH6 PSMA2
Column: pnas.2322203121.sd15.xlsx-Sheet1-Unnamed_920

Genes (5): ABCA8 APCDD1L GRB10 HNRNPK SLC36A4
Column: pnas.2322203121.sd15.xlsx-Sheet1-Unnamed_922

Genes (5): BAIAP2 CYP2R1 DCLK2 GRIN1 PSMB6
Column: pnas.2322203121.sd15.xlsx-Sheet1-Unnamed_923

Genes (5): CDC20B GRM6 HYOU1 LRIG3 UQCR11
Column: pnas.2322203121.sd15.xlsx-Sheet1-Unnamed_924

Genes (5): GSN NAA30 RPS16 TBL3 ZCCHC12
Column: pnas.2322203121.sd15.xlsx-Sheet1-Unnamed_925

Genes (5): ADAMTS18 IGFBP1 IQCK PDE10A RPS6
Column: pnas.2322203121.sd15.xlsx-Sheet1-Unnamed_927

Genes (5): GSX2 IL10RA PAPOLA PRC1 UBALD1
Column: pnas.2322203121.sd15.xlsx-Sheet1-Unnamed_928

Genes (5): IL11 RAB32 SDR16C5 TMEM170A TUBB
Column: pnas.2322203121.sd15.xlsx-Sheet1-Unnamed_929

Genes (5): ADCY4 KCNF1 POPDC1 RPS5 WDR81
Column: pnas.2322203121.sd15.xlsx-Sheet1-Unnamed_931

Genes (5): GGN KCNJ9 NXPH4 RPL7A TYW3
Column: pnas.2322203121.sd15.xlsx-Sheet1-Unnamed_933

Genes (5): AKR1A1 KCNJ10 NBPF11 U2AF2 ZNF684
Column: pnas.2322203121.sd15.xlsx-Sheet1-Unnamed_934

Genes (5): KCNS3 MBOAT2 PLXND1 RPLP2 SLC10A4
Column: pnas.2322203121.sd15.xlsx-Sheet1-Unnamed_937

Genes (5): COXFA4 HTRA4 LY6H PHF3 ZFP42
Column: pnas.2322203121.sd15.xlsx-Sheet1-Unnamed_939

Genes (5): ATP5F1D GRPEL2 LGI3 MMP2 MOXD1
Column: pnas.2322203121.sd15.xlsx-Sheet1-Unnamed_941

Genes (5): AUTS2 HSP90AB1 MT3 NRK WDR36
Column: pnas.2322203121.sd15.xlsx-Sheet1-Unnamed_942

Genes (5): AMER2 CIBAR1 EEF2 NOVA2 RSL1D1
Column: pnas.2322203121.sd15.xlsx-Sheet1-Unnamed_943

Genes (5): AATF GSX1 NPR1 RPS15 UNC5D
Column: pnas.2322203121.sd15.xlsx-Sheet1-Unnamed_944

Genes (5): DOK6 HECTD2 MRPS18B PDE1B RPS4X
Column: pnas.2322203121.sd15.xlsx-Sheet1-Unnamed_947

Genes (5): OAF PLP1 RPS27L UQCR10 ZNF664
Column: pnas.2322203121.sd15.xlsx-Sheet1-Unnamed_948

Genes (5): EBF3 FBXL14 PTPRN2 TLX3 UQCRQ
Column: pnas.2322203121.sd15.xlsx-Sheet1-Unnamed_950

Genes (5): CFL1 COMMD7 PCSK9 RNF2 ZBTB7A
Column: pnas.2322203121.sd15.xlsx-Sheet1-Unnamed_954

Genes (5): CCDC12 ETV7 NPNT RPL17 RPS6KA2
Column: pnas.2322203121.sd15.xlsx-Sheet1-Unnamed_955

Genes (5): LYSMD2 MARVELD2 OTUD6B RPL7 SH3GL2
Column: pnas.2322203121.sd15.xlsx-Sheet1-Unnamed_957

Genes (5): IRX2 MAP7D2 RPS17 SLIT3 TM6SF1
Column: pnas.2322203121.sd15.xlsx-Sheet1-Unnamed_958

Genes (5): AMOTL1 CLIC5 FRMD3 RPS3 SNAI2
Column: pnas.2322203121.sd15.xlsx-Sheet1-Unnamed_959

Genes (5): COX8A HS6ST3 RAB24 SPRED1 STX1A
Column: pnas.2322203121.sd15.xlsx-Sheet1-Unnamed_961

Genes (5): CNTN2 EPB41L4B MAPDA NPAS4 RPL5
Column: pnas.2322203121.sd15.xlsx-Sheet1-Unnamed_962

Genes (5): BTG4 MKX OAZ1 RETREG3 TBXAS1
Column: pnas.2322203121.sd15.xlsx-Sheet1-Unnamed_963

Genes (5): DPY19L2 ELOVL2 RPL37 SEMA3B THAP8
Column: pnas.2322203121.sd15.xlsx-Sheet1-Unnamed_966

Genes (5): EEF1B2 FAM124A PRSS12 PTGR3 SHQ1
Column: pnas.2322203121.sd15.xlsx-Sheet1-Unnamed_969

Genes (5): CBX4 GALNT10 RPS25 RSPO1 ZNRF2
Column: pnas.2322203121.sd15.xlsx-Sheet1-Unnamed_970

Genes (5): EPHA10 PNRC2 RPL22L1 SGMS1 SKAP1
Column: pnas.2322203121.sd15.xlsx-Sheet1-Unnamed_971

Genes (5): ABCC3 BCL9L EDEM2 RIMKLA RPS20
Column: pnas.2322203121.sd15.xlsx-Sheet1-Unnamed_972

Genes (5): COX6C EIF4E3 RGS9 ZIK1 ZMAT5
Column: pnas.2322203121.sd15.xlsx-Sheet1-Unnamed_975

Genes (5): FFAR4 NRXN1 RABL3 RPS23 TBX20
Column: pnas.2322203121.sd15.xlsx-Sheet1-Unnamed_978

Genes (5): ADGRG6 ATP11C RPL28 SLC25A27 VSX2
Column: pnas.2322203121.sd15.xlsx-Sheet1-Unnamed_979

Genes (5): AMIGO2 CLEC4G LRRC47 RPL36 SNCAIP
Column: pnas.2322203121.sd15.xlsx-Sheet1-Unnamed_980

Genes (5): BRINP3 LRFN2 RAB11FIP3 RPL39 SKA2
Column: pnas.2322203121.sd15.xlsx-Sheet1-Unnamed_981

Genes (5): FRAT1 RPS13 SORCS2 TFAP2E TMEM205
Column: pnas.2322203121.sd15.xlsx-Sheet1-Unnamed_982

Genes (1829): A2M A4GALT AARS1 ABCA1 ABCA2 ABCA3 ABCA5 ABCA7 ABCA8 ABCA9 ABCB1 ABCC1 ABCC2 ABCC4 ABCC5 ABHD14A ABI3BP ACAA1 ACAA2 ACE ACE2 ACHE ACKR3 ACLY ACP2 ACTB ACTN1 ACTN4 ACVR1 ACVR2A ACVR2B ADAM10 ADAM12 ADAM15 ADAM17 ADAM19 ADAM22 ADAM23 ADAM8 ADAM9 ADAMTS15 ADAMTSL4 ADCY3 ADCY6 ADCY7 ADCY9 ADCYAP1R1 ADGRA2 ADGRA3 ADGRB3 ADGRE1 ADGRE2 ADGRE3 ADGRF1 ADGRF5 ADGRG1 ADGRG2 ADGRG6 ADGRL1 ADGRL2 ADGRL3 ADGRL4 ADGRV1 ADORA1 ADORA2B ADRA1B ADRA2A ADRA2C ADRB2 AEBP1 AFP AGMO AGPS AGRN AGTR1 AGTR2 AHSG AKAP11 ALCAM ALK ALPL ALPP AMBP AMIGO1 AMIGO2 ANGPT1 ANGPTL1 ANGPTL2 ANGPTL4 ANK2 ANO1 ANO5 ANO6 ANO9 ANPEP ANTXR1 ANTXR2 ANXA2 AOC3 AP2M1 APCDD1 APLF APLNR APLP1 APLP2 APMAP APOB APOD APOH AQP1 AQP4 AREG ARMCX2 ARSB ARSF ARSL ASAH1 ASAH2 ASIC1 ASPH ASPN ASTN1 ASTN2 ATF6B ATG9A ATL1 ATP13A3 ATP1A1 ATP1A3 ATP1B1 ATP1B2 ATP1B3 ATP2A3 ATP5PD ATP6AP1 ATP6V0A1 ATP6V0A2 ATP6V0E1 ATP6V1A ATRAID ATRN ATRX AXL B3GALNT1 B3GALT1 B3GALT2 B3GALT6 B3GAT3 B3GLCT B3GNT2 B4GALNT1 B4GALT3 B4GALT5 BACE1 BACE2 BCAM BCAN BCHE BDKRB2 BDNF BGN BIRC6 BMP1 BMP3 BMPR2 BOC BPNT2 BRI3BP BRINP2 BSCL2 BSG BST1 BST2 BTBD17 BTD BTLA BTN2A1 BTN3A3 C11orf24 C19orf38 C1QA C1QTNF2 C1orf159 C3 C3AR1 C4A C4BPA C4BPB C6orf120 CA12 CA4 CABLES2 CACHD1 CACNA1B CACNA1C CACNA1S CACNA2D1 CACNA2D2 CACNG6 CACNG7 CACNG8 CADM1 CADM2 CADM3 CADM4 CALCOCO2 CALCR CALCRL CALHM2 CALHM6 CALR CALU CANT1 CANX CAPNS1 CASD1 CASP7 CASR CCDC126 CCDC80 CCKBR CCR4 CCR7 CCT4 CD101 CD109 CD14 CD151 CD160 CD163 CD164 CD164L2 CD180 CD19 CD1B CD1C CD1D CD2 CD200 CD200R1 CD22 CD226 CD24 CD244 CD27 CD274 CD276 CD28 CD302 CD320 CD33 CD34 CD36 CD37 CD38 CD3D CD3G CD4 CD40 CD40LG CD44 CD46 CD47 CD48 CD5 CD53 CD55 CD58 CD59 CD6 CD63 CD68 CD69 CD7 CD70 CD72 CD74 CD79A CD79B CD80 CD82 CD83 CD84 CD86 CD8A CD8B CD93 CD96 CDC50A CDC50B CDCP1 CDH1 CDH10 CDH11 CDH13 CDH15 CDH17 CDH19 CDH2 CDH20 CDH3 CDH4 CDH5 CDH6 CDH8 CDH9 CDHR1 CDON CDSN CEACAM1 CEACAM6 CEACAM8 CELSR1 CELSR2 CELSR3 CEMIP2 CERCAM CERS2 CERS6 CES1 CFH CGN CHGA CHL1 CHPF2 CHRDL1 CHRM4 CHRNA3 CHRNA4 CHST11 CHST12 CHST2 CHST3 CHST6 CHST7 CHSY1 CHSY3 CKAP4 CLCA2 CLCN2 CLCN5 CLCN6 CLCNKA CLDN12 CLDND1 CLEC12A CLEC14A CLEC1A CLEC1B CLEC2B CLEC2D CLEC4A CLEC5A CLIC1 CLMP CLN3 CLN5 CLPTM1 CLPTM1L CLSTN2 CLTC CLTRN CLU CMA1 CMKLR1 CNNM2 CNNM3 CNNM4 CNR1 CNR2 CNTFR CNTN1 CNTN2 CNTN3 CNTN6 CNTNAP1 CNTNAP2 CNTNAP4 COL11A1 COL12A1 COL14A1 COL16A1 COL18A1 COL1A1 COL1A2 COL26A1 COL2A1 COL3A1 COL5A1 COL5A2 COL5A3 COL6A1 COL6A2 COL6A3 COL6A5 COL6A6 COL7A1 COLEC12 COLGALT1 COLGALT2 COPB1 CP CPA3 CPD CPE CPM CPQ CPVL CPXM1 CPZ CR1 CR2 CRB2 CREG1 CRELD2 CRHR1 CRIM1 CRLF1 CRLF2 CRTAP CSF1 CSF1R CSF2RA CSF2RB CSMD1 CSPG4 CSPG5 CSRP1 CTLA4 CTNS CTSA CTSB CTSC CTSD CTSF CTSK CTSL CTSV CUBN CXADR CXCL16 CXCR1 CXCR3 CXCR5 CYBB CYP1A2 CYSLTR1 CYTH1 DAG1 DBH DCBLD1 DCBLD2 DCC DCHS1 DCN DCT DDR2 DGCR2 DHX36 DISP1 DISP2 DKC1 DKK3 DLL3 DMTF1 DMXL2 DNASE1L1 DNER DPEP1 DPEP2 DPP10 DPP4 DPP6 DPP7 DPY19L4 DSC2 DSE DSG2 DYNC2H1 ECE1 ECE2 ECEL1 ECM1 EDA2R EDEM3 EDNRA EDNRB EEF1A1 EEF1D EEF1E1 EEF2 EFCAB14 EFEMP1 EFNA1 EFNA2 EFNA3 EFNA4 EFNA5 EFNB1 EFNB2 EFNB3 EGFR EIF2S2 ELANE ELAPOR1 ELAPOR2 ELFN1 ELFN2 ELOVL4 ELOVL6 EMB EMC1 EMID1 EMILIN1 EMILIN2 EMP1 EMP2 EMP3 ENG ENO1 ENPEP ENPP1 ENPP3 ENPP4 ENPP5 ENTPD1 ENTPD2 ENTPD7 ENTREP3 EOGT EPCAM EPDR1 EPHA1 EPHA10 EPHA2 EPHA3 EPHA4 EPHA5 EPHB1 EPHB2 EPHB3 EPHB4 EPRS1 EPX ERAP1 ERAP2 ERBB2 ERBB3 ERBB4 ERGIC2 ERLIN1 ERMP1 ERO1A ERO1B ESAM EVC2 EVI2A EXTL2 EXTL3 F11R F13A1 F2 F2R F2RL3 F3 F5 FABP7 FAM151A FAM171A1 FAM171A2 FAM174A FAM174B FAM20B FAM234A FAM234B FAP FAS FASLG FAT1 FAT3 FAT4 FBLN2 FBN1 FBN2 FCAR FCER1A FCER2 FCGR1A FCGR2A FCGR2B FCGR3A FCGR3B FCGRT FCRL2 FCRL3 FCRL5 FCRL6 FGA FGB FGF17 FGFR1 FGFR2 FGFR3 FGFR4 FGFRL1 FGL2 FICD FKBP10 FKBP14 FKBP7 FKBP9 FKRP FKTN FLG2 FLNA FLRT1 FLRT2 FLT1 FLT3 FLT4 FMOD FN1 FNDC4 FNDC5 FOLH1 FOLR1 FOLR2 FRAS1 FREM2 FRRS1 FSTL1 FZD4 FZD5 FZD9 GAA GABBR1 GABBR2 GABRA2 GABRA3 GABRA6 GABRB3 GABRG1 GABRG2 GAL3ST3 GALNS GALNT1 GALNT11 GALNT17 GALNT18 GALNT5 GAPDH GAPDHS GART GBA1 GDF15 GDF3 GDPD2 GDPD5 GFAP GFRA1 GFRA2 GFRA3 GGCX GGH GGT1 GGT5 GGT7 GLA GLB1 GLCE GLG1 GLMP GLP1R GLT8D1 GLT8D2 GMPPB GMPS GNPTAB GNPTG GNS GOLIM4 GOLM1 GOLM2 GP5 GP9 GPA33 GPC1 GPC3 GPC4 GPC5 GPI GPM6A GPM6B GPNMB GPR107 GPR132 GPR155 GPR158 GPR174 GPR176 GPR37L1 GPR39 GPR65 GPRC5A GREM1 GRIA1 GRIA2 GRIA3 GRIA4 GRID1 GRID2 GRIK2 GRIK3 GRIN1 GRIN2A GRIN2B GRM3 GRM5 GRM7 GRN GUSB GXYLT1 GZMA GZMH H1-2 H1-3 H1-4 HAVCR2 HEG1 HEPACAM HEPACAM2 HEPH HEXA HEXB HFE HGSNAT HHIP HHLA2 HLA-A HLA-B HLA-C HLA-DPA1 HLA-DPB1 HLA-DQA1 HLA-DQA2 HLA-DQB1 HLA-DQB2 HLA-DRA HLA-DRB1 HLA-DRB3 HLA-DRB4 HLA-DRB5 HLA-E HLA-F HMCN1 HMGCR HNRNPK HNRNPU HP HPX HS2ST1 HS6ST1 HS6ST2 HSD11B1 HSD17B2 HSP90AA1 HSP90AB1 HSP90B1 HSPA13 HSPA8 HSPD1 HSPG2 HTR1D HTR2B HTR2C HYAL2 HYOU1 ICAM1 ICAM2 ICAM3 ICAM5 ICOSLG IDH2 IFI30 IFNAR1 IFNAR2 IFNGR1 IGDCC3 IGDCC4 IGF1R IGF2BP1 IGF2R IGFBP3 IGLON5 IGSF1 IGSF10 IGSF21 IGSF3 IGSF8 IGSF9 IKBIP IL10RA IL10RB IL12RB1 IL12RB2 IL13RA1 IL13RA2 IL17D IL17RA IL17RB IL17RD IL18R1 IL1R1 IL1R2 IL1RAP IL21R IL27RA IL2RA IL2RB IL2RG IL31RA IL36R IL3RA IL4R IL5RA IL6R IL6ST IL7R INHBE INSR INTS12 ISLR ITFG1 ITGA1 ITGA10 ITGA11 ITGA2 ITGA2B ITGA3 ITGA4 ITGA5 ITGA6 ITGA7 ITGA8 ITGA9 ITGAD ITGAE ITGAL ITGAM ITGAV ITGAX ITGB1 ITGB2 ITGB3 ITGB4 ITGB5 ITGB6 ITGB7 ITGB8 ITIH2 ITIH5 ITM2B ITPR1 ITPR3 ITPRIP IZUMO1R JAG1 JAG2 JAM2 JAM3 JAML KCNA3 KCNC4 KCNE3 KCNH2 KCNK17 KDR KIAA0319L KIAA1549 KIDINS220 KIF21B KIR2DL3 KIR2DL5A KIR2DS1 KIR2DS4 KIR3DL1 KIRREL1 KIRREL3 KIT KITLG KLRB1 KLRC1 KLRF1 KLRG1 KNG1 KRT1 L1CAM LAG3 LAIR1 LAMA1 LAMA2 LAMA3 LAMA4 LAMA5 LAMB1 LAMB2 LAMB3 LAMC1 LAMC2 LAMP1 LAMP2 LAMP3 LARGE1 LDLR LEMD2 LEPR LFNG LGALS3BP LGI2 LGMN LGR4 LIFR LILRA1 LILRA5 LILRB1 LILRB4 LINGO1 LINGO3 LIPA LIPG LMAN2 LMAN2L LMBRD1 LMBRD2 LMF2 LMNA LNPEP LOX LOXL2 LOXL4 LPAR1 LPAR2 LPAR4 LPAR5 LPAR6 LPL LRFN1 LRFN2 LRFN4 LRIG1 LRIG2 LRP1 LRP10 LRP11 LRP12 LRP1B LRP2 LRP4 LRP5 LRPAP1 LRRC15 LRRC24 LRRC25 LRRC32 LRRC4 LRRC4B LRRC8A LRRC8B LRRC8C LRRN1 LRRN4 LRRN4CL LRRTM3 LSAMP LTB LTB4R LTBP1 LTBP3 LTBP4 LTBR LTF LUM LY6H LY6K LY75 LY9 LYPD3 LZTFL1 M6PR MAN1A2 MAN2A1 MAN2A2 MAN2B1 MAN2B2 MARCKS MARCO MASP1 MBTPS1 MBTPS2 MC2R MCAM MCEMP1 MCOLN1 MCOLN2 MDGA1 MDGA2 MEGF10 MEGF8 MEGF9 MELTF MERTK MET METTL9 MFAP3 MFAP3L MFAP4 MFAP5 MFGE8 MFNG MFSD2A MFSD8 MGAT2 MGAT4B MGAT5 MGAT5B MIA3 MICA MICB MILR1 MINPP1 MME MMGT1 MMP13 MMP15 MMRN1 MOGS MOXD1 MPHOSPH9 MPO MPPE1 MPZ MPZL1 MPZL2 MR1 MRC1 MRC2 MRGPRF MS4A1 MSLN MSR1 MST1R MTMR7 MUC1 MUC15 MUC16 MUC4 MXRA5 MXRA8 MYBBP1A MYH9 MYL12B MYL6B MYO9A MYOF MYORG NAAA NAALAD2 NAALADL2 NAGA NAGLU NAGPA NAT10 NAV2 NAXD NCAM1 NCAM2 NCAN NCEH1 NCLN NCOR2 NCR3 NCSTN NDUFA2 NECTIN1 NECTIN2 NECTIN3 NEGR1 NELL1 NEMP1 NEO1 NEU1 NFASC NID1 NID2 NIPAL4 NKAIN4 NKTR NLGN1 NLGN2 NLGN3 NLGN4X NMUR1 NOCT NOMO3 NOP56 NOTCH1 NOTCH2 NPC1 NPR1 NPR2 NPR3 NPTN NPTX1 NPTX2 NPTXR NPY1R NRCAM NRP1 NRP2 NRXN1 NT5E NTM NTN1 NTN3 NTNG1 NTNG2 NTRK1 NTRK2 NTRK3 NTSR1 NUCLEOLIN NUP210 NXF2 NXPH4 OGFOD1 OGN OLFM1 OLFM2 OLFML2A OLFML2B OLFML3 OLR1 OMG OPCML ORM1 OSCAR OSMR OSTM1 P2RX1 P2RX4 P2RX7 P2RY10 P2RY11 P2RY8 P3H1 P3H4 P4HA1 P4HA2 PA2G4 PACC1 PANX1 PARM1 PBXIP1 PCBP1 PCBP2 PCBP3 PCDH1 PCDH15 PCDH17 PCDH18 PCDH19 PCDH20 PCDH7 PCDH9 PCDHA10 PCDHA11 PCDHA6 PCDHGA12 PCDHGA8 PCDHGA9 PCDHGB1 PCDHGB4 PCDHGB5 PCDHGB7 PCDHGC3 PCDHGC5 PCNA PCSK2 PCYOX1 PDCD1 PDCD1LG2 PDE4B PDE4D PDE5A PDGFC PDGFRA PDGFRB PDPN PEAR1 PECAM1 PFN1 PGAP1 PGAP6 PHB2 PI16 PIEZO1 PIEZO2 PIGG PIGN PIGO PIGS PIGT PILRA PKD1 PKD2 PKHD1L1 PKM PLA2G3 PLA2G7 PLA2R1 PLAT PLAU PLAUR PLBD1 PLBD2 PLD3 PLD4 PLOD1 PLOD2 PLOD3 PLP2 PLPP1 PLPP2 PLPP3 PLPPR1 PLTP PLVAP PLXDC1 PLXDC2 PLXNA1 PLXNA2 PLXNA3 PLXNA4 PLXNB1 PLXNB2 PLXNB3 PLXNC1 PLXND1 PMEL PMEPA1 PNPLA6 PODXL PODXL2 POFUT2 POFUT3 POFUT4 POGLUT1 POGLUT2 POGLUT3 POLR1A POMK POMT1 POMT2 PON1 PON2 POPDC1 POSTN PPIAL4A PPIB PPM1L PPT1 PPT2 PRELP PRF1 PRG2 PRG4 PRKCSH PRKDC PRNP PROCR PROM1 PROM2 PRRC2C PRSS23 PRSS35 PRTG PSAP PSCA PTAFR PTBP1 PTCH1 PTCHD1 PTDSS2 PTGDR2 PTGER2 PTGER3 PTGFRN PTGIR PTGS2 PTH1R PTK7 PTPRA PTPRB PTPRC PTPRD PTPRF PTPRG PTPRJ PTPRK PTPRM PTPRN PTPRN2 PTPRQ PTPRS PTPRZ1 PTTG1IP PVR PXDN QSOX1 QSOX2 RAB11FIP1 RAB1A RAB5C RACK1 RAET1E RAET1G RALY RAMP3 RBM7 RCN1 RCN3 RECK RELL1 RERG RET RFNG RGMA RHAG RHBDF1 RHBDF2 RNF13 RNF130 RNF149 ROBO1 ROBO2 ROBO3 ROBO4 ROR1 ROR2 RPL17 RPL18 RPL19 RPL21 RPL27A RPL28 RPL3 RPL32 RPL34 RPL35 RPL35A RPL37A RPL4 RPL9 RPLP2 RPN1 RPN2 RPS15A RPS23 RPS8 RSL1D1 RTN4 RTN4R RXYLT1 RYK RYR3 S1PR1 S1PR2 S1PR3 S1PR4 S1PR5 SCAP SCARA3 SCARA5 SCARB1 SCARB2 SCARF2 SCN2A SCN2B SCN4B SCN7A SCN9A SCNN1D SCPEP1 SCUBE2 SCUBE3 SDHB SDK1 SDK2 SEC22B SEL1L SEL1L3 SELL SELP SELPLG SEMA3A SEMA3C SEMA4A SEMA4B SEMA4C SEMA4D SEMA4F SEMA4G SEMA5A SEMA5B SEMA6B SEMA7A SERINC1 SERINC5 SERPINA1 SERPINA3 SERPINB2 SERPINE2 SERPINF1 SERPING1 SERPINH1 SERPINI1 SEZ6 SEZ6L SEZ6L2 SGCB SGCD SGCE SGCZ SIDT1 SIDT2 SIGIRR SIGLEC1 SIGLEC10 SIGLEC12 SIGLEC5 SIGLEC6 SIGLEC7 SIGLEC9 SIL1 SIPA1L2 SIRPA SIRPB1 SIRPG SLAMF1 SLAMF6 SLAMF7 SLAMF9 SLC11A2 SLC12A2 SLC12A4 SLC12A5 SLC12A6 SLC12A7 SLC12A9 SLC14A1 SLC15A1 SLC15A2 SLC15A3 SLC15A4 SLC17A7 SLC18A2 SLC19A1 SLC19A2 SLC1A1 SLC1A2 SLC1A3 SLC1A4 SLC1A5 SLC20A2 SLC22A16 SLC22A23 SLC22A4 SLC22A5 SLC23A2 SLC24A3 SLC24A4 SLC26A2 SLC26A5 SLC26A6 SLC28A2 SLC29A1 SLC29A2 SLC29A4 SLC2A1 SLC2A13 SLC2A3 SLC2A4 SLC2A5 SLC2A8 SLC2A9 SLC30A1 SLC34A2 SLC35A5 SLC36A4 SLC38A1 SLC38A12 SLC38A2 SLC38A3 SLC38A5 SLC38A6 SLC38A9 SLC39A10 SLC39A14 SLC39A4 SLC39A6 SLC39A8 SLC3A2 SLC43A1 SLC43A3 SLC44A1 SLC44A2 SLC44A3 SLC44A4 SLC44A5 SLC45A2 SLC45A4 SLC46A1 SLC4A10 SLC4A11 SLC4A2 SLC4A7 SLC52A1 SLC5A1 SLC5A11 SLC5A3 SLC5A5 SLC5A6 SLC60A1 SLC6A11 SLC6A12 SLC6A14 SLC6A15 SLC6A2 SLC6A6 SLC6A8 SLC6A9 SLC7A1 SLC7A2 SLC7A5 SLC8A1 SLC8B1 SLC9A1 SLC9A7 SLC9A9 SLC9D1 SLCO1C1 SLCO2A1 SLCO3A1 SLCO4A1 SLCO4C1 SLIT1 SLIT2 SLIT3 SLITRK2 SLITRK3 SLITRK4 SLITRK6 SMC2 SMO SMPD1 SMPDL3B SNRPD2 SORCS1 SORCS2 SORCS3 SORL1 SORT1 SOSTDC1 SPANXB1 SPOCK2 SPON1 SPPL2A SPPL2B SPRING1 SQOR SRSF3 SSR1 SSR2 ST14 ST3GAL1 ST3GAL4 ST3GAL5 ST3GAL6 ST6GALNAC3 ST8SIA1 ST8SIA2 ST8SIA3 ST8SIA4 STAB1 STAT4 STEAP4 STIM1 STIMATE STS STT3A STT3B SUCNR1 SUCO SULF1 SULF2 SUMF1 SUN1 SUN2 SUSD1 SUSD2 SUSD5 SV2A SV2B SV2C SVEP1 SYNPR SYP SYPL1 TACSTD2 TAGLN2 TAPBPL TBXA2R TCTN1 TCTN2 TCTN3 TEK TENM1 TENM2 TENM4 TEX101 TF TFPI TFPI2 TFRC TGFB1 TGFBR1 TGFBR2 TGFBR3 THBD THBS1 THBS2 THBS3 THSD1 THSD4 THSD7A THY1 TIE1 TIGIT TIMP1 TLL1 TLL2 TLR1 TLR2 TLR3 TLR4 TLR6 TLR8 TLR9 TM2D1 TM2D3 TM4SF1 TM9SF1 TM9SF3 TM9SF4 TMC6 TMC7 TMED4 TMED7 TMED9 TMEFF1 TMEM106B TMEM106C TMEM108 TMEM117 TMEM130 TMEM131 TMEM131L TMEM132A TMEM132B TMEM132C TMEM132E TMEM150A TMEM156 TMEM179B TMEM181 TMEM200B TMEM245 TMEM248 TMEM25 TMEM259 TMEM26 TMEM62 TMEM63A TMEM63B TMEM63C TMEM67 TMEM87A TMEM87B TMEM9 TMEM94 TMEM9B TMIGD2 TMPO TMPRSS4 TMPRSS5 TMTC4 TMX3 TMX4 TNC TNFRSF10B TNFRSF11A TNFRSF11B TNFRSF13B TNFRSF14 TNFRSF17 TNFRSF18 TNFRSF1A TNFRSF21 TNFRSF25 TNFRSF4 TNFRSF8 TNFRSF9 TNFSF11 TNFSF18 TNFSF8 TNFSF9 TNXB TOR1AIP1 TOR1AIP2 TOR1B TOR2A TOR3A TPBG TPCN1 TPI1 TPP1 TPST2 TPTE TRAP1 TRB TREM2 TRHDE TRHR TRIM28 TRPC6 TRPV2 TRPV4 TSHR TSPAN1 TSPAN13 TSPAN14 TSPAN15 TSPAN18 TSPAN2 TSPAN3 TSPAN31 TSPAN33 TSPAN4 TSPAN6 TSPAN7 TSPAN8 TSPAN9 TTC17 TTN TTYH1 TTYH2 TTYH3 TUBA4A TUBB TUBB2A TUBB4B TUBB6 TXNDC11 TXNDC15 TYR TYRO3 TYRP1 U2AF1 UBA1 UGGT1 UGGT2 UGT1A9 UGT8 ULBP2 ULBP3 UNC5A UNC5B UNC5C UQCRC2 UST VAMP5 VASN VCAM1 VCAN VDAC1 VDAC2 VEGFC VIM VIPR1 VNN1 VNN2 VSIR VSTM1 VSTM4 VTCN1 VTN VWF WDR13 WNT1 WNT11 WNT5A WNT5B WNT7A WNT7B WNT8A XPO4 XRCC6 YBX1 YIPF1 YWHAQ ZC3HAV1 ZDHHC23 ZDHHC5 ZNF318 ZNF618 ZNF844 ZP3 ZP4 ZSWIM3
Column: pnas.2322203121.sd16.xlsx-Sheet1-Cell_Surface_Markers

Paper: PMC11252802 (part 16 of 16)
